Paper: PMC3496717
Gene lists read by software from the paper's tables and supplementary files (Rummagene). Names were converted to human gene symbols, whatever the organism studied; row order is not kept.

Column: pone.0049183.s003.docx-0-Gene_Symbol
Caption: different subunits of the same protein that are involved in the oxidative phosphorylation function (**Table S1**)  A summary of demographic information. PMI: Postmortem interval, RIN: RNA integrity number M: Male, F: Female, AA: African American, C: Caucasian(DOCX)  Click here for additional data file
Genes (115): PEX11B, NDUFB10, NDUFB8, NR3C1, DNAJA3, MRPS30, HAX1, MRPS18A, ATP5F1B, NEFH, SLC25A40, NDUFB3, MRPL20, SLC25A27, MRPL48, ATP5PF, GOT2, ATP5MG, SH3BP5, AGPAT5, MRPL35, RMDN3, REEP1, MRPL33, OXCT1, GLS2, OXR1, IMMT, TACO1, CHCHD10, NDUFA13, NDUFAB1, COX7A1, ATP5MJ, SH3GLB1, NDUFB5, CISD1, UQCRC1, SOD1, SLC25A14, ETFB, CTSD, MRPL51, OGDHL, NDUFA8, TMEM126A, MRPL46, GLS, GPD2, GSTK1, UQCRQ, MRPL2, ATP5MC3, NDUFA7, ATP6V1E1, RAB11FIP5, CCDC90B, PPIF, SLIRP, GLDC, NDUFS7, ISCA1, IDH3B, BNIP3, NDUFA2, PARL, MTO1, ACO2, MFN2, NDUFV1, RAF1, MTIF2, STARD13, COX4I1, TOMM34, GLRX2, MRPS18C, UQCRB, ATP5F1A, PDK2, NDUFAF1, DLD, MCEE, MRPS22, SLC25A32, NDUFB4, ACOT13, COX5B, NFS1, SDHB, CDS2, TBC1D15, NDUFA10, NDUFA12, PMPCB, TRMT10C, STOML2, SLC25A3, COX7B, MAOB, CYB5B, PPL, AUH, NDUFB9, FIS1, COX6A1, SDHA, ATP5PO, COXFA4, TIMM10B, COX6B1, SOD2, GFM1, FDX1, SNCB

Column: pone.0049183.s003.docx-1-Gene_Symbol
Genes (116): PC, ATPAF2, ALDH2, PISD, SLC25A6, AMT, MRPS7, NDUFS4, CHDH, MCL1, MTFP1, MRPL23, MRPS12, SLC25A22, MAOA, PTCD3, NTHL1, OMA1, HADHB, TIMMDC1, AK3, CPT1C, PDK4, MCUR1, GLUD1, BNIP3L, CKMT2, GM2A, EFHD1, HSPA1A, UNG, SPG7, TUBA1B, NDUFS2, DECR1, ECI2, MRPS14, PHYKPL, AK2, SLC25A20, ALDH6A1, NIPSNAP1, HADH, PHB2, UQCRC2, BDH2, ACADVL, TIMM10, CYB5R3, DELE1, MRPL12, ALDH7A1, PPP2R1B, ACAA2, DPYSL2, TGM2, TUBA1C, TOMM40L, MOBP, COX10, MTRR, NARS2, SLC25A30, GATB, ACOX1, MGST1, SLC25A26, SCO2, TIMM17A, TIMCC, GCSH, TIMM22, TMEM151B, BCL2, ACBD3, CTSB, PSEN1, COX5A, CLIC4, CPOX, COX15, HIBCH, NDUFA9, ECSIT, TRIAP1, PTGES2, HSD17B4, TST, MRPL37, TDRD7, GPAM, PMPCA, PI4KB, MRPL14, GLUD2, ACSL4, MTARC2, TIMM13, PRODH, HEBP1, MTFR1, ACOT7, MRPL4, GLUL, SUCLG2, NIPSNAP2, MACROD1, PPP2R1A, CYC1, DDX28, UQCR11, IVD, SLC25A23, TOMM22, HADHA, LIPT1
